Paper: PMC8047808
Source: Rummagene, which extracts columns of genes from supplementary tables. Genes are given as human symbols even where the study used another organism, and not in the table's order.

Column: mmc3.xls-Table_S3-Unnamed_2
Caption: in both SILAC forward and reverse labeling experiments were performed to identify common pathways (**Tables S2**)  Table S2. List of proteins identified in the purified SEV fractions from PaTu-S.PLK4 cells with and without centrosome amplification, related to Figure 2A total of 203 proteins were identified that are common to all SEC fractions and that were reproducibly identified in both forward and reverse labeling SILAC experiments
Genes (182): RP2, RAB14, CLIC4, HSPA1A, VAT1, MSN, PA2G4, RACGAP1, RPL13, PRDX1, STOM, PSMC1, SRI, PPIA, HINT1, WDR1, RAP2B, ITGA3, GNB2, RPL14, ENO1, YES1, UBE2V1, EPHA2, HSP90AB1, ADAM10, ILK, KPNB1, FLOT2, H4C1, PSMC6, SNX3, ATP5F1B, TPI1, RAB7A, NPEPPS, PSMC2, MARCKSL1, PKM, CHMP1A, LDHA, RPL18, EZR, PSMA5, VCP, FLOT1, ALDOA, STX4, CCT3, TKT, VCL, NAP1L1, IST1, PRDX6, ANXA5, TUBA1B, CHMP4B, ITGB1, RAP1B, ITGA2, CAP1, CD59, SDCBP, CCT6A, SH3BGRL3, IMPDH2, PFN1, EEF1G, RPS8, VPS4A, GAPDH, CD151, ANXA11, TUBB4B, EEF1D, SLC1A5, PFKP, GNAS, DNAJA1, GNG5, HSPD1, PSMC3, FASN, RPL23, HSPG2, GNAI2, SLC3A2, CCT2, CCT7, CHMP1B, MYL6, CCT5, RPL10A, HSPA8, ACTN4, ATP1A1, RAB10, KIFC1, COTL1, CLTC, YWHAQ, PDCD6IP, H3C15, TCP1, RPE, FLNA, SLC7A5, PAICS, ITGA6, TARS1, YWHAE, KRT18, AARS1, HSPA5, GSTP1, CCT4, RPS4X, RAB5C, TFRC, KIF23, CD9, LGALS1, RPL8, HSP90AA1, UBA1, EEF2, RAB13, SFN, HLA-A, PPP2R1A, CORO1C, EIF4A1, PGAM1, RHOA, TAGLN2, NT5E, ACTR2, PCBP1, TUBB, TGM2, TLN1, ATP6V1A, PGK1, LASP1, H1-4, RPS27, FLNB, SQSTM1, PSMD2, CNP, ATP5F1A, HSP90B1, YWHAG, RRAS2, MTHFD1, GNAI3, GNB1, TSG101, CCT8, YWHAB, MYH9, PCBP2, ANXA6, ANXA1, CDC42, CDC42SE1, IDH1, CHMP2A, PEBP1, CD44, DNAJA2, PSMA6, EHD1, DSTN, CLIC1, NUTF2, CFL1, YWHAZ, GDI2, S100A11, PHGDH, ACSL4

Column: mmc2.xls-Data_S1As-Unnamed_2
Caption: all fractions and included known SEV components, such as ALIX, TSG101, CD81, and CD9 (**Data S1**)  Data S1. List of proteins identified in the purified SEV fractions collected from PaTu-S.PLK4 cells with and without centrosome amplification, related to Figure 2We considered positive a protein that was identified at least in one SILAC labeling experiment. (A) Total of 464 proteins were common to all SEC fractions. (B) Total of 487 proteins were identified in the SEC7. (C) Total of 825 proteins were identified in the SEC8. (D) Total of 836 proteins were identified in the SEC9. Data used to generate the Venn diagrams in Figures 2B and 2C
Genes (427): ARPC5L, CD151, LAMC1, ITGB1, STX4, GPI, KPNA4, HSPH1, HSPG2, LDHA, YWHAH, RPL28, HSPA1A, RPL7A, CFL2, H3-7, TGM2, PSMA1, AHNAK, H4C1, RPL8, PCBP1, LAMP1, STXBP3, RPS25, FARP1, UBE2V1, ENO1, NPEPPS, S100A6, ANXA5, EIF5B, ERP44, YWHAB, TPT1, TPI1, APRT, PLXNB2, RPL23, ATIC, TJP1, PDIA3, H1-4, EPB41L2, RPS4X, OCLN, DNAJA1, HSPA8, NRAS, ERBIN, MDH1, ZDHHC5, ARPC1A, DSG2, GNAS, BSG, ATP5F1A, CCT4, GNA13, RPS8, COL18A1, PSMB6, NT5E, CIT, ACSL4, PRDX1, PFKP, VPS37C, CHMP1B, GNAI2, RAB6A, SLC25A3, HSPE1, YWHAQ, LASP1, FLNA, GDI2, PRC1, EIF6, SLC2A1, ANO6, STOM, TFRC, FLNB, RAB35, MYL6, MDH2, CAPZA1, RACK1, PSMC6, OLA1, MYO1C, YWHAZ, VPS28, MCAM, VPS35, ARHGEF39, GAPDH, ESD, FAM234A, HNRNPC, CCT2, SDHA, TSG101, CCT7, RAB2A, PARK7, GNB1, GNG12, RAB8A, RACGAP1, GNG5, ITGA3, PSMD1, CHMP4B, ATP5F1B, FLOT2, FKBP4, PEBP1, SLC3A2, SRI, CFL1, PSMC3, CD81, RUVBL2, EEF1G, FAM78A, CSNK2A1, STK24, UBA1, PTMA, DYNC1H1, RPS11, CYBRD1, RPS27, FABP5, TINAGL1, ACTR2, CSNK2A2, RPS18, RPS5, CCDC50, IDH1, FTH1, ACLY, MYH9, CDCA8, RPL11, S100A11, PAICS, NDRG1, IGSF8, UBE2M, ILK, MPZL1, ITGA5, AURKB, MVB12A, SFN, NAP1L1, RPL10A, RPL10, EIF2S1, TCP1, SH3BGRL3, RPL3, VTA1, HSP90B1, DNM2, EGFR, TUBA1B, RPL27A, PDCD6, PLEC, ANLN, RPS19, LMNA, HNRNPU, NUCLEOLIN, PRDX6, SLC1A5, ALCAM, KRT18, ITGA6, GNAI3, TKT, ANXA6, ATP1A1, PPP1CA, AGRN, CDC42SE1, YWHAG, RHOA, VARS1, ARF5, EEF2, PCBP2, RPE, SLC25A6, RAB5C, CROCC, EIF4A1, CPNE8, SLC7A5, CEP55, CLIC1, DYSF, PDCD5, ADAM10, RAB1A, RPS6, ACAT2, TUBB, CHMP4A, CCT5, TPM4, PSMA3, CD59, CD44, HSPD1, B2M, PA2G4, DIP2B, TLN1, CHMP5, ABI1, IMPDH2, CCT3, PSMA5, PAK2, RPL14, RPL29, SNAP23, IST1, PGAM1, ATP1B3, RAN, HNRNPH1, HSPA9, LIN7C, DDAH2, CAPN7, STMN1, VIM, KPNB1, PKM, MTHFD1, CD2AP, ME1, RPS14, VCP, RAB10, CPNE2, CHMP4C, UBE2N, RAB7A, PFN1, PRKCSH, PSAT1, PDCD6IP, MAPK1IP1L, RPL22, BANF1, PSMC1, TUBB4B, GSTP1, SCAMP3, UBE2V2, CDK1, TXNRD1, RPL30, RPS20, GNB2, LOXL2, ANXA7, CCT6A, AHCY, NHERF1, PPP2R1A, USO1, ANXA1, HNRNPD, VPS37B, PKP2, PSMC4, FASN, SNRPD2, RPL19, FARSB, PTGFRN, RPS2, STMN2, PSMA6, VAT1, RAP2B, RPL15, RPL31, RPLP1, BAG2, SUMO2, PTX3, RRAS2, KIFC1, RNH1, SNX3, RAB14, NUTF2, ALDOA, GNG10, LAMA5, MIF, CTNND1, NSFL1C, AARS1, ATP6V1A, EEF1B2, TAGLN2, KIF5B, SQSTM1, STIP1, LRRC59, TARS1, ACTN1, PFDN2, VCL, CYFIP1, H3C15, KIF2A, CLIC4, CORO1C, MSN, FLOT1, SDCBP, GART, SCRIB, CNP, SLC39A14, RPL13, ANXA3, NAPA, TALDO1, RPS3A, LYN, SNRPD3, CAPZB, KIF4A, ACTN4, RDX, COTL1, HLA-A, GSPT1, CHMP2B, KIF23, HSP90AB1, PSMC2, TUBB6, YWHAE, RPL4, CHMP1A, YES1, ITGA2, DNAJA2, PSMD2, IQGAP1, SLC7A1, MARCKSL1, KIF14, PXN, TUBB8, CLTC, PLAUR, CD9, PHGDH, HSP90AA1, CKAP4, IQGAP3, RHOG, ENTR1, GNAQ, TOLLIP, PFAS, ACTR3, SOD1, TSPAN14, RAP1B, WDR1, ANXA11, HINT1, RPL18, CAND1, KPNA2, CACYBP, PGD, FHL1, PCMT1, RAB13, AP2B1, LGALS1, RPL7, CPNE3, RP2, CCN2, HSPA5, VPS4A, CASK, CAP1, CDC42, PRDX5, CHMP2A, SHCBP1, CCT8, EHD1, DSTN, EPHA2, PPIA, FLNC, RPL12, PTGES3, KPNA3, EZR, SVIP, CPNE1, EEF1D, NPM1, PGK1, RPS16, MITD1

Column: mmc2.xls-Data_S1B-Unnamed_2
Genes (447): CHMP4B, PRDX1, PHGDH, PRDX6, RPL28, PDLIM1, TSPAN14, PLAUR, RAB18, YWHAZ, TLN1, CCT3, TUBB8, HSP90B1, VARS1, STXBP3, RPL22, RACK1, RHOA, EEF2, MDH2, UBE2V2, ANO6, CCT4, SNAP23, RAB1A, ITGA5, GNB2, SLC25A3, FASN, RAB14, AHCY, CFL2, ENTR1, TUBB6, GMFB, RPS8, STMN1, PTMA, USO1, S100A6, RHOG, ESD, RPLP1, ZDHHC5, CCT6A, CNP, NT5E, RRAS2, ADAM10, CHMP1B, PSMC4, FAM78A, TXNDC5, TPT1, MYL6, SLC7A1, ATP1B3, TUBB4B, RNH1, TUBA1B, CAPZB, H4C1, HLA-A, VPS37C, HNRNPD, RAB6A, S100A11, HSP90AA1, VCP, CD151, LAMP1, RPS19, GNG10, FARSB, PCBP2, ERBIN, RAB10, KPNA2, FCGBP, CHMP2A, HNRNPC, LYN, H1-4, UBE2N, CAP1, EEF1D, CROCC, OCLN, YWHAG, RPL10A, SLC1A5, ALDH9A1, PDCD5, TBCA, FTH1, CCT7, GNAI2, CPNE8, GART, TCP1, UBE2M, UTRN, RAP1B, SLC3A2, TXNRD1, PSMD1, RPL19, OLA1, ERLIN2, STK24, ACLY, ANXA6, FAM234A, CD44, TUBB, GNAQ, RAN, ANXA5, PFDN2, PSMA5, CCN2, BSG, SHCBP1, MCAM, RPS25, SNRPD3, MAPK1IP1L, PGAM1, FLNA, RPL30, CD9, PEBP1, UBA1, RPS18, MDH1, PDCD6IP, PARK7, CD59, RPL7, STMN2, CPNE2, NAP1L1, RPL18, EEF1B2, TARS1, PPP2R1A, CLIC4, CEP55, PSAT1, FHL1, SOD1, DDAH2, RPE, PFN1, PSMA3, RPS4X, FKBP4, MIF, RPS3A, CHMP5, CSNK2A2, RPL12, KIF5B, PLXNB2, ATP5F1A, PXN, PTX3, VPS28, VCL, PLEC, IST1, RAB35, DYNC1H1, PTGES3, RPL10, ACTN1, BANF1, CFL1, LASP1, RPS2, TAGLN2, CKAP4, ITGA3, PRC1, HSPE1, RPS16, SNX3, ANXA7, STIP1, MYO1C, CLTC, ANXA1, PPIA, PTGFRN, PSMC2, PCBP1, SDHA, PGK1, VPS4A, FARP1, HSPD1, CCDC50, RAB13, NPEPPS, PDCD6, MVB12A, ALDOA, H3C15, RPL23, HSPA8, EIF6, HINT1, EIF4A1, PRDX5, SQSTM1, BAG2, FLNC, VPS35, ACTR3, PPP1CA, COL18A1, ITGA2, RAB5C, ATP5F1D, CAND1, RAB8A, LRRC59, PSMA1, CDCA8, VAT1, COTL1, HNRNPH1, ARPC1A, ARPC5L, SRSF6, RPL15, KPNB1, MSN, DUT, PA2G4, LDHA, ANXA3, FLOT1, RAP2B, HSPA5, ACTN4, HSPG2, CCT2, CDK1, IQGAP1, CPNE3, PGD, RDX, KPNA4, SVIP, YWHAQ, OSTC, ITGA6, NCAPH, WDR1, CORO1C, GNA13, HSPA9, S100A10, APRT, SH3BGRL3, LOXL2, HSP90AB1, CCT5, DSTN, AGRN, DNM2, PSMA6, KIF23, STOM, PCMT1, PKP2, NRAS, CHMP2B, EZR, EPB41L2, LAMC1, LAMA5, SUMO2, UBE2V1, ACTR2, ANXA11, ATIC, TFRC, CAPN7, ARHGEF39, RPS5, SCAMP3, TSG101, BLTP2, DNAJA1, PTPN11, FLOT2, RPL29, KPNA3, KIF4A, RPL13, RPS27, RAB2A, PKM, CASK, TJP1, TINAGL1, CSNK2A1, IQGAP3, SLC7A5, RPL4, KIF14, YWHAH, CDC42, IDH1, YWHAB, ME1, CCT8, ABI1, RPS11, ANLN, NHERF1, SRI, IGSF8, SNRPD2, VTA1, TGM2, AHNAK, ATP1A1, NDRG1, NSFL1C, TPI1, RPL7A, NUCLEOLIN, GAPDH, STX4, NAPA, CD81, ATP6V1A, RAB7A, LGALS1, PSAP, CLIC1, PSMC1, EPHA2, LMNA, B2M, ERP44, SLC2A1, GNAS, KIF2A, YES1, ENO1, GNB1, DNAJA2, HNRNPU, HSPA1A, IMPDH2, CHMP4C, CYFIP1, TALDO1, RPL27A, EHD1, PRKCSH, EGFR, NPM1, PDIA3, AP2B1, GSTP1, HSPH1, PSMC6, TOLLIP, ILK, VPS37B, CD2AP, GDI2, DIP2B, RP2, ACAT2, SFN, ITGB1, CACYBP, PAK2, GPI, MTHFD1, CPNE1, CTNND1, CAPZA1, PSMB6, RPL3, EIF5B, PSMC3, RPL14, ALCAM, LIN7C, GNG5, AURKB, AARS1, PAICS, RPL31, GSPT1, GNG12, ERH, GNAI3, SLC39A14, ATP5F1B, MITD1, PFKP, RPS6, CDC42SE1, SDCBP, YWHAE, SLC25A6, RACGAP1, CHMP4A, CHMP1A, KRT18, TKT, VIM, KIFC1, DYSF, CYBRD1, MARCKSL1, EIF2S1, DSG2, FLNB, PSMD2, SBDS, MYH9, FABP5, LAP3, PFAS, CIT, TPM4, RUVBL2, EEF1G, RPL11, ACSL4, MPZL1, SCRIB, NUTF2, ARF5, RPL8, RPS14, RPS20

Column: mmc2.xls-Data_S1C-Unnamed_2
Genes (767): EIF4H, ITGA6, GNPNAT1, RPL10, SLCO4A1, SLC25A6, PDLIM1, YWHAH, RPL29, TKT, RNH1, ITGB5, ENO1, RAB14, CDCA8, DCTN2, ALDOA, FAT1, TOLLIP, TUBB8, SNF8, RPS21, S100A11, ARPC2, MDH1, SNRPD2, SLC7A2, CROCC, GRPEL1, PTMA, RPS18, MAPK1IP1L, SNRPE, RUVBL1, CEP55, EIF6, WASF2, STXBP3, NPEPPS, TGFBR2, PLXNA1, HNRNPH1, RPS27, PSMC3, SHCBP1, LAP3, NSUN2, HSPE1, GLIPR2, AP2M1, CORO1B, TCP1, HNRNPL, SRSF6, RPS3A, PLSCR1, RAB21, ARPC3, SLC1A5, STMN2, ANXA3, IMPDH2, STOM, GNB2, PRKACA, TNPO1, ANXA1, PRDX5, RPS5, ANXA6, ATP6V1A, BAG2, NUP93, NDRG1, AKR1B1, PDHA1, PYGL, TUBB3, PRDX2, DBN1, LAMC1, TPT1, ARF4, CCT5, TSPAN6, LOXL2, GNA11, USP14, PLAUR, FSCN1, TPM2, PRPSAP1, PSMD2, FLNC, PKP3, NT5E, FABP5, RIC8A, HLA-A, HNRNPK, VDAC2, PSAT1, IGF2BP2, AXL, PLS3, VPS36, GSTP1, GANAB, PLEKHB2, CTNND1, CCDC50, CCT6A, SCFD1, SCRN1, TUBB4B, PTGFRN, LIMA1, LAMA5, RPS8, GFPT1, UTRN, SCAMP3, PTK7, PAICS, YWHAE, EPRS1, PSMC2, HSPA8, TXNRD1, TUT7, ECE1, RPL10A, ITGA3, S100A10, HSPA1A, STX7, DNM2, UGP2, CD47, ANXA4, PTX3, AP2B1, CD99, ACOT7, TSG101, SH3GL1, PFDN2, MPZL1, RAB13, CTPS1, NUCB1, ATP5F1B, LGALS1, WNT5B, RPLP2, RPS11, CTNNA1, HSPA9, KIDINS220, TALDO1, SQSTM1, CCDC124, BSG, RAB2A, BROX, EPCAM, PRDX4, CSRP1, EEF1B2, BZW1, AP2A2, PTPRJ, LIN7C, EZR, SLC3A2, PSMB7, MAPK3, CAD, SUMO2, RPL14, MARCKS, ATP6V1B2, PKM, SCAMP2, PRPS1, RASGRP2, PGM3, CHMP4A, CHMP1B, STIP1, CPNE3, USO1, HNRNPU, CCT7, MDN1, RPS28, TRIP6, RPL23A, EGFR, PRKAR1A, ATP1A1, NOTCH2, MSN, KARS1, ARRDC1, CYFIP1, ANLN, TMSB4X, TSPAN14, DIP2B, RPS6, PLXNB2, SLC44A1, RPS14, ERH, ARPC1A, TFRC, ALCAM, CPNE1, MAPK15, KPNA2, PDIA3, DNAJC7, ITGAV, EIF4G1, SMC2, RPS4X, CAPNS1, CCT4, RPL24, ITGB1, LAMP1, KIF4A, ITGA2, GOT2, KIF5B, YWHAB, SLC16A1, CFL1, SNRPF, ALDOC, RPL11, VAT1, NUCLEOLIN, ACTR1A, GPC1, ACP1, DNAJA1, STXBP6, FARSB, RDX, SRSF3, GDI2, VASP, SNAP23, PPAT, DCTD, ACTR3, PSMA4, VPS37C, MIF, UAP1, PAK2, ATP5F1D, KPNB1, PGAM1, FHL1, CDC37, ARHGDIA, PPIA, TBCB, RANBP1, ATP1B3, CLIC1, PXN, RPS15A, GPC4, TAOK3, GNB1, SH3GLB1, FLOT1, TXNL1, CNN2, ILK, CPNE8, SMURF2, CDC42, SLC38A2, PPP1R14B, KIRREL1, PDCD5, PCMT1, LRRC59, ANXA5, HNRNPM, MDH2, HNRNPD, PGLS, MYH10, G3BP1, MME, CHMP4B, KRT18, DPP3, STXBP1, NANS, SLC39A14, RPS2, RPL18, RAP1B, HSPA4, ABI1, AARS1, EIF2S1, BOLA2, FDPS, NCEH1, JPT1, BANF1, TGM2, SDHA, CHMP1A, PDCD10, IDH1, LYN, DDB1, HSP90AB1, CLTB, PDIA6, GLO1, TPM4, PSMD1, CASK, RPL13, AKR1A1, FLNB, HSPD1, PSMB6, MAT2B, TACSTD2, GNG5, RPN1, CAP1, SLC12A2, PRDX1, RACGAP1, FERMT2, DDX17, RPS19, S100A6, EVA1B, CCN2, MVB12B, FLNA, PSMC6, REXO2, GSTO1, SPINT2, TBCA, HNRNPC, UQCRC1, FUBP1, PNP, SNTB2, SGTA, STK24, MAPK1, PSMA1, PSMD4, EPB41L2, RPLP1, WARS1, COPG1, FARP1, RPL28, PCBD1, AGRN, UQCRC2, PRC1, GSR, RPL4, HSPG2, TMSB10, PEBP1, PARK7, RPL6, ASNS, EDF1, ITGA5, KIF20A, PAFAH1B2, COL18A1, ADAM9, NIBAN1, RAB35, PSMD6, VCP, CCT2, SLK, ARPC1B, PTPN11, STX12, CDK1, CPNE2, BAZ1A, CAPZA1, PPP1CA, DSG2, YES1, ACTN1, GRHPR, GNAI3, HNRNPA2B1, OLA1, RPL15, MEAK7, RUVBL2, NECTIN2, YWHAG, CKAP4, ERP44, KIF2A, TJP1, TARS1, B2M, KIF14, RP2, RPL3, STX4, RAB8A, MTHFD1, UBE2V1, GNG10, LAMB2, GRN, NUMB, ACTN4, G6PD, ARPC5L, CAPZB, XPO1, VPS37B, KIF23, MTAP, PCBP2, H1-2, CYBRD1, DYSF, PPA1, CCT8, PSMD7, FAM234A, LLGL1, NPM1, ANXA11, GNAI2, EPHA2, ENTR1, TUBB6, PPP1CC, PSMC5, ELOB, PPP2R1A, CD9, ACSL4, UGDH, SF3B3, DLG1, GPI, RPL22, EHD4, IQGAP1, RPL27, RPS24, RPS20, RAB7A, DYNC1H1, IQGAP3, AURKB, SOD1, DYNC1I2, PM20D2, UBA1, RAB5C, SNRPD3, PPP1CB, PSMA6, SUGT1, RPL7, PKP4, CORO1C, PFKP, TAGLN2, IGSF8, NRAS, RPL8, PGD, CLIC4, RALB, SERPINH1, GNA13, RPL7A, CSE1L, CAPN7, MSH3, PSMA3, EEF2, PDCD6IP, SBDS, RPE, CHMP2B, DUT, TMEM109, PFDN6, SFN, ATP6V1G1, DNAJA2, IPO7, ERBIN, APEH, FASN, PSAP, CLNS1A, H1-5, CD2AP, KPNA1, PSMA7, PSMD9, APRT, RAP2B, TLN1, HSP90B1, CD59, STXBP2, CLTC, PFN2, RSU1, CAPN2, VIM, SRI, UBE2N, CAPZA2, CSNK2A1, MT-CO2, RPS25, ACTR2, CNBP, CAPN1, RPL27A, PGK1, COTL1, ITGB4, PSMD11, MYOF, ME1, KPNA3, MCAM, GOLGA7, KIFC1, RRAS2, DOCK11, EIF3E, LIMS1, TFG, NCKAP1, FLVCR1, SH3BGRL3, GNAS, ZDHHC5, H1-4, ATP2B4, ZC3HAV1, DHX9, AHNAK, SFPQ, MICAL3, ARHGEF39, ARF5, RACK1, ANO6, NAPA, SDCBP, NSFL1C, MYL6, ACSL3, TPBG, RAB1A, RAN, SNX3, SVIP, OCLN, GAPDH, FAM78A, H4C1, WDR1, RPS16, GSPT1, UBE2M, HSP90AA1, YWHAZ, HINT1, RHOA, GIPC1, CCT3, GART, HEG1, UBE2V2, PAFAH1B3, COL12A1, ATP1B1, CMIP, GNG12, DARS1, EIF5B, SRC, DSTN, RPL30, TRMT112, ADAM10, TPI1, ATP5PD, RPL23, ETF1, RAB8B, CYRIB, TXN, EEF1G, NAP1L1, HNRNPF, EFR3A, RPL32, COPA, CANX, PFAS, LAMB1, CCN1, MARCKSL1, VPS4A, VCL, VTA1, PFN1, RPL31, CSNK2A2, VARS1, ROCK2, LASP1, EIF4A1, CAPN5, CHMP2A, PPME1, FKBP4, CACYBP, SLC30A1, CNP, PSMA5, NAGA, IST1, CTTN, PLEC, HSPH1, RAB10, BLVRB, SCRIB, PHGDH, MCM4, RAB6A, RCN1, NHERF1, MYH9, USP5, AIDA, STAMBP, MOB1A, GRB2, PSMC1, HSPA5, STMN1, PRKCSH, RPL13A, CHMP5, BRK1, TJP2, ARL3, KPNA4, PTGES3, DNAH6, KRAS, PKP2, UQCRH, FLOT2, XRCC6, DDAH2, PIP4K2A, CDC42SE1, GJC1, ALDH9A1, TUBB, TXNDC5, RHOG, TINAGL1, PSMB4, CAND1, NEDD4L, PRDX6, MVP, CASP3, AHCY, ATIC, VPS28, PDCD6, SLC2A1, CD151, LGALS3BP, MVB12A, RPS23, RPL19, PA2G4, SLC25A3, MYO1C, PCBP1, GJA1, EHD1, LDHA, GLG1, PSMC4, TUBA1B, EEF1D, LMNA, PODXL, CHMP4C, IGF2R, ANXA7, VPS35, PRMT5, SLC7A1, IARS1, FTH1, NUTF2, NONO, CIT, H3C15, SKP1, SERPINE1, PEF1, CTNNB1, CD81, SLC7A5, RPL12, VPS4B, ATP5F1A, CFL2, MAPRE1, INCENP, STK25, GNAQ, YWHAQ, BST1, MITD1, SYNCRIP, TTYH3, SLC39A10, ACAT2, ESD, CD44, ACLY, SLC7A11, PICALM

Column: mmc2.xls-Data_S1D-Unnamed_2
Genes (771): GFPT1, RPL32, NUCLEOLIN, CORO1B, EIF4H, ARHGEF7, PSMA1, SCAMP2, SLC7A5, CIT, PSMB4, LAMB2, RPS13, PCBD1, EIF5, CD2AP, YBX1, KIF4A, MVP, FAM234A, ITGB4, AHCY, TOP1, KPNA4, LRRC59, PSMA4, RPS23, CHMP1A, RPS3, LAMC1, ZNF185, APOB, ETF1, CDC42, STXBP1, ATP6V1A, CDK1, SLC25A3, ARHGDIA, HSPD1, NECTIN2, MOB1A, ARPC5L, RPL8, RANBP1, STXBP3, CAPZA2, CTNNB1, VPS4B, PSMB6, SLC7A11, SLC44A1, FLOT2, COTL1, RPS19, ITGA5, PCNA, AGRN, HSPG2, KHDRBS1, ADAM15, GJC1, DBN1, PACSIN3, ARF6, PAFAH1B2, WDR1, PSMA3, IGF2R, VPS35, GPC4, CTNNA1, ARF5, AHNAK, CLTC, PGAM1, ILK, VPS37B, KIF5B, RPS21, DYNC1H1, ATP6V1B2, MVB12A, SH3GL1, CCT6A, FTH1, CASP3, PSMD9, PDIA3, SERPINE1, RPL14, ELOB, STK24, ACSL4, PPA1, VPS36, EZR, KIF2A, RAB14, SNTB2, RPS5, AKR1B1, PGM3, CNBP, TPD52L2, DOCK11, H1-4, MAPK3, RP2, DIP2B, PSMD11, FLNA, RPL31, GNG12, PLSCR1, WASF2, EIF3K, PSMC6, PODXL, HSP90AA1, SMURF2, RPL10, NUDCD2, GRN, GOLGA7, VIM, NT5E, NUCB1, TGM2, CYRIB, HNRNPD, RANGAP1, ATP1B3, UQCRC1, ADK, MAPK15, ITGB1, GLO1, UBE2V2, GLIPR2, PRKCSH, VTA1, BANF1, RASA3, RPL5, HSPA1A, YWHAB, CD44, RAB8A, EEF1G, HSP90B1, PRDX5, TPM4, PCBP1, RPE, PARK7, CCN2, UBE2V1, CHORDC1, PHLDA1, RPL3, HSPE1, PSMA6, SHMT2, STAT1, SNRPD3, LAMB1, RPS4X, SNX2, RPL27, YWHAZ, RPL24, UBA1, ITGA6, BROX, PDCD5, PSMD7, GLG1, HNRNPC, AARS1, ABI1, COMT, FERMT2, ATIC, NDUFB5, CAPZA1, ACTBL2, COL12A1, ITGAV, CPNE3, NAP1L4, OLA1, SRM, EIF2S1, TXN, RUVBL2, HSPA5, CAPG, CNN2, MDH2, PSMC3, PKP2, ARPC2, MVB12B, RPS18, PFKP, PGK1, ANXA11, ANXA1, HNRNPF, GAPDH, FLOT1, DYNC1I2, SUCLG1, ANXA7, RPS2, RPL4, EIF5B, UBA5, NRAS, SDC4, GANAB, TACSTD2, PPP2R1A, VCL, IQGAP1, DNAJA1, PKM, ATP1A1, RPS11, CD151, OSTC, PDIA6, CCT5, H3C15, ALDOA, STMN1, ERLIN2, HNRNPU, MARCKSL1, ME1, AP2B1, ITGB5, ACSL3, KIF14, RAB13, RPLP1, RPS25, GRB2, COLGALT1, PICALM, FASN, PRDX2, RPL7, CYFIP1, LDHA, PSMB7, VPS4A, RHOA, CAPZB, BZW1, TJP1, PDHA1, RAB2A, HSPA8, ADAM9, FDPS, ANLN, PSMA5, COPA, EPCAM, MAPK1IP1L, CHMP5, TPI1, RAB5C, KPNB1, RAP1GDS1, GNAI3, RAB18, CHMP2A, SLK, MYL6, WARS1, YWHAG, GSR, KRAS, ACOT7, SLCO4A1, TAGLN2, TUBB6, MME, SOD1, CSNK2A1, SCAMP3, SLC5A6, CLTA, EHD2, PTGES3, PEBP1, ITGA1, HNRNPK, RPL27A, GNG5, STXBP6, DHX9, CPNE2, CCT3, SLC39A10, UGDH, SH3BGRL3, ATP5F1B, FUBP1, RIPOR1, SDHA, B2M, IPO5, RACK1, PAFAH1B3, TGFBR2, PTPRJ, CSE1L, ALDOC, AK1, NDRG3, CROCC, ACTR2, STIP1, SUGT1, NPC1, APRT, EIF4G1, FHL1, CAPNS1, DDAH2, SNX3, PRDX6, EVA1B, SLC1A5, PSMC4, PGLS, ENTR1, IST1, MARCKS, RPL29, PDCD6IP, TARS1, SLC30A1, IMPDH2, RHOG, TSPAN14, SVIP, ATP1B1, NUP93, EEF2, H1-5, SLC2A1, SUMO2, ZBTB18, EXOC1, CAND1, CLIC1, CDC42SE1, KPNA1, CDK2, SLC7A2, CSRP1, BSG, CPNE1, PLEC, MAP2K2, TBCB, TUBB8, TXNL1, FLNC, ALCAM, LGALS1, KIFC1, TXNRD1, PSMD4, GIPC1, TOLLIP, SCRN1, PRPS1, GNPNAT1, ESD, PLEK2, STX4, ACTR1A, MT-CO2, RAB8B, SHMT1, ZC3HAV1, WNT5B, RASGRP2, NDRG1, ITGA3, RPS20, NPM1, ABCC4, HSPA4, SNAP23, ANXA6, EPRS1, KIRREL1, PSMC1, HSP90AB1, ADAM10, DDB1, RALB, NCKAP1, GOT2, RACGAP1, CFL2, HLA-A, PGD, RPL18, RSU1, UBE2N, STMN2, EPB41L2, MYO1C, GSPT1, FSCN1, PPP1R14B, RPL13, PRKAR1A, CTPS1, SLC38A2, RPL35, EIF6, EFHD2, KRT18, ACAT2, CASK, LMNA, MAPRE1, MAPK1, RPS27, SLC26A2, ENO1, PFN1, EPHA2, PSMC5, CEP55, MAT2A, GPC1, PPP1CA, CD81, MIF, NEDD4L, CORO1C, MITD1, PTX3, ANXA4, DNPH1, FLNB, IQGAP3, PIP4K2A, DNAJA2, PXN, TALDO1, FAT1, PVR, NANS, GNAI2, RAN, NCEH1, ARPC3, HINT1, RAP1B, TSPAN6, STX12, RUVBL1, SRSF3, PHGDH, UBE2M, CAP1, GSS, YWHAQ, MYH10, PTK7, HNRNPH1, STX7, DYSF, FRMD6, PAICS, IPO7, TUT7, RPL7A, LAMP1, PFDN2, GSTP1, HNRNPA2B1, CMIP, GNG10, ACTN4, CPNE8, TJP2, PFDN6, RPL13A, RPL12, PSMC2, PLXNA1, SH3GLB1, TSG101, MTHFD1, INCENP, ANO6, SHCBP1, NSFL1C, H3-7, CAPN7, CD47, AP2A2, ACTN1, GNA13, PLIN3, ARPC1A, FARSB, CAPN5, LOXL2, STOM, CCN1, MT1E, HSPA9, RPL11, DLG1, TFRC, GSTO1, LAMA5, TRMT112, NONO, CHMP2B, RPS14, PPIA, TMSB10, VCP, CLIC4, MSN, GART, RPLP2, ERP44, CAPN2, PYGL, ARF4, EFR3A, LASP1, TPT1, NAP1L1, LIN7C, KHSRP, FARP1, CNP, SFN, ARRDC1, PSMD6, PRKACA, PRC1, NPEPPS, AP2M1, SRC, NSUN2, ATP6V1G1, IARS1, EHD4, HARS1, MYOF, PAK4, SMS, RIC8A, CAPN1, CYBRD1, PAK2, FLVCR1, MTAP, S100A6, CFL1, DNM2, PTGFRN, H1-2, AIP, S100A11, BAG2, RPL23, ERBIN, SEC61B, PLAU, SQSTM1, BLTP2, TPBG, SCFD1, RAB10, ARHGEF39, MEMO1, TUBB, GNAS, CHMP4C, UAP1, SLC3A2, PLAUR, EGFR, RPS16, IDH1, BOLA2, ACTR3, TCP1, RDX, ECE1, CSNK2A2, TFG, XPO1, FZD6, LGALS3BP, CHMP1B, BST1, RNH1, SLC25A6, UPP1, MACROH2A1, PLXNB2, DSG2, CKAP4, DPYSL2, PSAT1, YES1, EIF4A1, CDC37, PFAS, BLVRB, H4C1, NAPA, CHMP4A, RPL28, CHMP4B, ANXA3, PRDX1, SLC12A2, MYH9, VPS28, AURKB, PRPSAP1, VAT1, NHERF1, PPP1CC, NUDC, TXLNA, RAB7A, MPZL1, YWHAE, TINAGL1, MDH1, PCMT1, CDCA8, TLN1, CCDC124, RPL18A, ZDHHC5, GDI2, GNAQ, KPNA3, PSMD2, GJA1, CCT2, SYNCRIP, PPP1CB, GPI, CCDC50, PLEKHB2, SDCBP, PPME1, HSPH1, FABP5, FKBP4, RAB21, CCT7, PDCD10, RPS8, SFPQ, RPL15, TKT, PCBP2, CCT4, CANX, EEF1D, NIBAN1, PKP3, RPL10A, CD99, SNRPD2, NOTCH2, ITGA2, PSMD1, GMFB, SCRIB, RRAS2, TUBB3, EEF1B2, HNRNPM, SPINT2, LAMTOR1, NUTF2, RPL30, GRHPR, TTYH3, RPS6, TUBA1B, TUBB4B, AKR1A1, RAB1A, FBN2, VARS1, CD59, HEG1, RPL19, ATP5F1A, RAB6A, ANXA5, TNPO1, RAB35, LYN, APEH, ARL3, TMSB4X, GNB1, SYNE2, SLC39A14, RPS3A, CPPED1, PKP4, IGSF8, CCT8, OCLN, MCAM, G3BP1, PFN2, DSTN, GNB2, KPNA2, PDCD6, COL18A1, VASP, GIT1, RPL22, CAP2, AFDN, RAP2B, USO1, YWHAH, PA2G4, SRP14, SRI, PTMA, MEAK7, EHD1, CACYBP, DNAJC7, CTNND1, ACLY, CD9, DNM1L, LLGL1, KIF20A, LIMA1, FAM78A, KIF20B, KIF23, ZNF207, MOB2, VPS37C, SLC7A1, SGTA

Column: mmc5.xls-SILAC_ratio_file-Unnamed_4
Caption: See also Figure S2, Data S1, and Tables S2, S3, and **S4**  Table S4. Normalized SILAC ratio values for heavy and medium SILAC labeling conditions (forward and reverse) for the identified proteins in the different SEC fractions, related to Figure 2minus = no DOX, PaTu-S.PLK4 with normal centrosome number. plus = DOX treated, PaTu-S.PLK4 cells with amplified centrosomes. NaN = no ratio was calculated for the identified protein most likely because it was only present in one labeling condition. Data were used to generate the graphs in Figure S2C and tables in Figures S2D and S2E
Genes (571): CFL2, ANXA5, DDX17, YWHAH, ACTN1, ACSL3, GSPT1, SOD1, MARCKS, FTH1, EPB41L2, ATP2B4, RPL19, COPA, RPL11, SLC25A3, SRC, ANXA3, CAPN1, PAFAH1B3, PSMD2, RAB7A, TXNRD1, PDLIM1, PXN, SNRPD2, UBE2V1, MAPK3, PSMD7, AHNAK, ANXA7, ACP1, RPS16, STX7, RPL15, PRDX1, MT1E, GANAB, HNRNPH1, H3C15, ALDH9A1, SQSTM1, PCNA, ARPC2, VPS4A, RACK1, PPP2R1A, CHMP2A, ITGA3, RPS25, RPL27A, RANBP1, DNM2, TAGLN2, UAP1, DOCK11, ME1, SCAMP3, ARRDC1, SRM, RASA3, FCGBP, ERP44, PRDX2, KIDINS220, ENO1, SCFD1, CD59, CCT3, RPS3A, SNX2, ACSL4, RPS11, RUVBL1, VPS28, RPL7A, VARS1, PSMA1, SH3BGRL3, LAMB1, FLOT2, TXNL1, TXN, WASF2, HSPA5, GNAI2, OSTC, CYRIB, SRI, ZDHHC5, GNA13, MSN, CORO1C, GRPEL1, DPYSL2, ESD, SLC2A1, LAP3, SLC44A1, CPNE2, VPS36, RPS23, RANGAP1, PCBP1, UGDH, GMFB, RHOG, NUTF2, RPL14, FABP5, PSMA3, ARF6, DARS1, CHMP1B, PSMC6, COL12A1, ITGAV, CSRP1, TCP1, PRKACA, IMPDH2, SCRIB, SNTB2, FHL1, RPL23, CSE1L, VAT1, ABCC4, STX12, TARS1, RPS18, ACTR3, RAN, ITGA5, TXLNA, FDPS, RPS3, ARHGDIA, ACLY, RPS2, RPL31, CAND1, SFN, NIBAN1, AHCY, SLC7A5, IDH1, MYL6, DNM1L, AP2A2, AARS1, RPS6, EEF1G, TUT7, DNAH6, RAB35, LRRC59, FARP1, AKR1A1, OLA1, SERPINH1, GNAS, ANXA1, PSMA4, CNBP, YWHAE, RPL8, CAPN5, ARHGEF39, EEF2, CDC37, HSPH1, ARPC5L, SYNE2, PSMC4, KPNB1, IQGAP3, COTL1, LAMA5, EIF5B, ATP5F1B, ANXA11, CLTB, RACGAP1, NAPA, PCBP2, ANXA4, PACSIN3, EIF6, SH3GL1, FSCN1, RAB13, PNP, NCAPH, EIF4G1, CAPZB, STK24, PSMA7, RPS4X, PRMT5, BRK1, MAPK1, VPS4B, CROCC, RAB5C, LYN, CYFIP1, CCT6A, GOLGA7, ACTBL2, KIFC1, DSG2, GDI2, RPL10A, GSTP1, ITGB1, SCAMP2, TSG101, TLN1, HSPG2, HSPA1A, ADAM10, CLIC1, ATP6V1B2, UBE2M, ARPC3, GART, WDR1, PKM, PPP1CB, CEP55, CCN2, RRAS2, HSP90B1, CNP, XPO1, UBE2N, MVP, STX4, SGTA, CCT7, RAP1B, PSMD4, SLC1A5, VTA1, RAB18, CTNNA1, ITGA2, CHMP4B, CDC42, CLTC, FARSB, EHD2, PSMB6, PAICS, PEBP1, PFAS, MDN1, SLC38A2, RPL24, EFR3A, ZC3HAV1, CORO1B, PHGDH, HSPE1, STXBP2, MYH9, RPS14, GFPT1, PFN1, RPL7, ACTR1A, VCP, SLC30A1, NDUFB5, PFN2, MPZL1, ILK, STIP1, RPL22, GLIPR2, NAGA, TPM4, TGFBR2, RALB, FLNB, NT5E, EIF2S1, MTHFD1, ELOB, PIP4K2A, CLIC4, GAPDH, CPPED1, PPAT, DSTN, TUBA1B, YWHAQ, RAB21, KIF14, FAT1, RPL27, CD151, PGD, ERH, CAPZA1, RPL13, TNPO1, HSPA4, NHERF1, RSU1, RPLP2, PRPS1, G3BP1, PAFAH1B2, TPI1, PDCD6, EZR, HNRNPL, IARS1, PSMC5, NCKAP1, HSPD1, NRAS, PFKP, RPS20, GNB2, NAP1L1, MVB12B, GSR, SBDS, PTMA, FKBP4, EHD4, SUCLG1, BANF1, YES1, HSPA8, CSNK2A1, G6PD, S100A10, CPNE1, AP2B1, HSPA9, PSMC1, MEMO1, CCT8, ATP6V1A, HNRNPK, ECE1, SLC25A6, CTPS1, CCT4, CHMP1A, PTPN11, ARPC1A, SLC3A2, S100A6, USO1, H1-4, TKT, KIF5B, NOTCH2, ARF4, H4C1, GNAI3, IST1, H1-5, EPRS1, WNT5B, ERBIN, CDK1, H3-7, FAM78A, MDH2, CHMP5, PSMD1, RASGRP2, AP2M1, SHMT1, KHSRP, PRKAR1A, RPE, LGALS3BP, DNAJA1, DNAJA2, FASN, RAB8B, ALDOA, MIF, IPO7, RPS15A, CD44, PPP1CC, TMSB4X, MTAP, CIT, GNB1, RAB2A, PSMD11, KRT18, CDC42SE1, YWHAG, EEF1D, RDX, TGM2, GRB2, RIC8A, ARPC1B, APEH, CNN2, ETF1, PRPSAP1, CPNE3, PPIA, STOM, KPNA4, TUBB3, MYO1C, FUBP1, HNRNPC, PDCD10, AFDN, PPME1, PCMT1, RPL4, KRAS, PA2G4, ATIC, TAOK3, AGRN, RAB6A, CAPN2, BLTP2, GNAQ, CFL1, UBE2V2, TSPAN14, FLOT1, IGSF8, EPHA2, ANXA6, ITGA6, ACTN4, PGAM1, CCT5, BZW1, PSMB4, EIF4A1, PAK2, SLC39A14, RAB1A, SDCBP, UBA1, WARS1, S100A11, BSG, DDAH2, PTGES3, PSMC2, RHOA, STMN1, RPS5, RPS19, GNG5, RAB8A, VASP, RP2, FLNC, IQGAP1, ARF5, RUVBL2, PDCD6IP, VPS37C, MDH1, TUBB8, STMN2, LDHA, RAP1GDS1, HEG1, CAPZA2, TPBG, CLTA, RPL12, UGP2, TPT1, VIM, RPS8, EGFR, RPL3, RPL10, SVIP, RAP2B, YWHAZ, PDIA3, PSMB7, PEF1, CAP1, MARCKSL1, RPL32, PRDX6, RPS27, HINT1, TUBB4B, GNG12, DIP2B, NPEPPS, CAPNS1, PSMA6, CAPN7, RAB14, CTNNB1, PARK7, FERMT2, GIT1, CPNE8, STXBP3, GRHPR, CTNND1, YWHAB, VCL, UBA5, LASP1, KIF23, TUBB, STK25, ATP1A1, PLEKHB2, MYH10, CCT2, RAB10, STAT1, CACYBP, PPP1CA, VPS35, PGLS, PGK1, ABI1, EHD1, GNPNAT1, DYNC1H1, MAPK15, ARL3, CMIP, ANO6, HSP90AB1, NSFL1C, SLK, TTYH3, LAMC1, USP5, HSP90AA1, PICALM, TFRC, CDK2, PSMC3, ACTR2, FLNA, SUMO2, MAP2K2, NANS, SH3GLB1, GOT2, PSMA5, PYGL, EEF1B2, RPL18, SNX3, LGALS1, PCBD1, DHX9
